Paper: PMC4574063
Gene lists read by software from the paper's tables and supplementary files (Rummagene). Names were converted to human gene symbols, whatever the organism studied; row order is not kept.

Column: 13148_2015_Article_128.nxml--Symbol
Caption: methylated genes, 14 of which were more methylated in SAC than in CC (Table **2**)  Differentially methylated genes between serrated adenocarcinoma and conventional carcinoma obtained from the methylome analysisDIO3FOXD2OR4N5RIOK3WASF3/WAVE3OR51G1BPIFA2/SPLUNC2ATP6V1C1NIPAL4LRRK2QPRTPRR5XKR4FAM19A5POT1
Genes (13): ATP6V1C1 DIO3 FOXD2 LRRK2 NIPAL4 OR4N5 OR51G1 POT1 PRR5 QPRT RIOK3 TAFA5 XKR4
